Paper: PMC5922311
Source: Rummagene, which extracts columns of genes from supplementary tables. Genes are given as human symbols even where the study used another organism, and not in the table's order.

Column: 12864_2018_4675_MOESM3_ESM.xlsx-Table_5-Unnamed_2
Caption: Using MS analysis on extracts of visceral fat, we identified 422 proteins, of which 20**3**  MS data. Table S5. Proteins identified by MS in visceral fat of broiler and layer females at the onset of sexual maturation (422 proteins). Table S6. A. List of enriched pathways obtained using Ingenuity software and the MS differential proteins (P ≤ 0.05). B. List of proteins involved in the Intrinsic Prothrombin Activation Pathway: details on their expression at the protein and mRNA levels. Excel Worksheet xlsm 216 KB. (XLSX 142 kb)
Genes (378): ACAA1, ACADL, ACAT1, ACTA1, ACTB, ACTBL2, ACTC1, ACTG1, ACTG2, ACTN2, ACTN4, ACTR2, ACY1, ACYP1, ADA, ADAMTSL2, ADD1, ADD3, ADIPOQ, ADSS1, AHCY, AHNAK, AHNAK2, AK2, AKR1A1, AKR1B10, ALB, ALDOB, ALDOC, ALG9, ANG, ANXA1, ANXA11, ANXA2, AP2M1, APLP2, APOA1, APOA4, APOB, APP, ARCN1, ARHGDIA, ARPC2, ARPC5, ASAH1, ASS1, ATIC, ATP5F1A, ATP5F1B, ATP6V1B2, B2M, B4GALT1, BASP1, BLMH, C1R, C1S, C3, C4A, CA2, CALM1, CALM2, CALML3, CANX, CAPG, CAPZB, CAT, CAVIN1, CAVIN2, CCL26, CCL3, CD320, CD44, CD99, CDH5, CFD, CFH, CHAD, CKAP4, CLIC2, CLIC4, CLUL1, CMPK1, CNDP2, CNN2, CNN3, COL12A1, COL18A1, COL1A1, COL1A2, COL2A1, COL3A1, COL4A1, COL4A2, COL4A3, COL5A1, COL5A2, COL6A1, COL6A2, COL6A3, COMP, CORO1C, CSRP1, CST3, CSTA, CTSA, CTSB, CTSC, CTSD, CTSH, CTSV, CTSZ, CTTN, CYCS, DAG1, DCN, DCTN2, DES, DPYSL2, DSTN, DYNC1LI2, DYNLL2, ECM1, EEF1A1, EEF1A2, EEF1D, EEF2, EHD3, EIF2S1, EMILIN2, ENO1, ENO2, EPB41, EPB41L1, EPRS1, ERP29, EZR, F8, FABP3, FABP4, FABP5, FAM20C, FBN1, FGA, FGB, FGG, FGL2, FLNA, FLNB, FLNC, FOXD1, FSTL1, G3BP1, GAPDH, GDI2, GFUS, GGH, GLO1, GNS, GOT2, GPC1, GPC4, GPC6, GPD1L, GPI, GSN, GUSB, H2AJ, H2AX, H2AZ1, H3-3B, H3C13, H4C1, HBA1, HBE1, HDGF, HMGB1, HNRNPA2B1, HNRNPAB, HNRNPH1, HNRNPH3, HNRNPM, HPGDS, HSP90AA1, HSP90AB1, HSP90B1, HSPA2, HSPA5, HSPA8, HSPB1, HSPG2, IDH1, IGFBP7, IL6ST, IQGAP1, KARS1, KRT19, KRT3, KRT7, KTN1, L1CAM, LAMA2, LAMA4, LAMB1, LAMB2, LAMC1, LASP1, LCP1, LDHA, LDHB, LGALS1, LMNB2, LOX, LOXL3, LPL, LRG1, LTA4H, LUM, LY86, MAP4, MAP7D1, MARCKS, MCAT, MDH1, MDH2, MIF, MMP1, MMP2, MMP27, MMP9, MTPN, MVP, MXRA7, MYH10, MYH11, MYH9, MYL12A, MYL9, MYLK, NACA, NAP1L1, NAP1L4, NDRG1, NDUFV3, NFASC, NIBAN2, NID1, NMRAL1, NPEPPS, NPM1, NRP1, NUCB2, NUCLEOLIN, OGN, PABPC1, PABPC1L, PAFAH1B2, PARVB, PDIA3, PDIA4, PDIA6, PDLIM1, PEPD, PGAM1, PGD, PGK1, PGLS, PGRMC1, PICALM, PIEZO1, PKM, PLIN1, PLOD1, PLOD2, PLS3, POFUT1, POSTN, PPCS, PPIA, PPIB, PPT1, PRDX6, PRELP, PSAP, PSCA, PSMA2, PSMA3, PTBP1, PTGDS, PTGR1, PXDN, PXN, QDPR, QSOX1, RAB2A, RAD23B, RBBP4, RBM3, RBP7, RDX, RPLP1, RPS10, RPS15, RPS27A, RPSA, RRBP1, S100A10, S100A11, S100A6, SEC22B, SERBP1, SERPINE2, SERPINF1, SERPINH1, SFPQ, SH3BGRL, SH3GLB2, SOD1, SOD3, SORBS1, SORBS2, SPARC, SPON1, SPON2, SPP1, SPTAN1, SPTBN1, SRGN, STRN, STX12, SUMO2, SUMO3, TAGLN, TAGLN2, TF, TFRC, TGFB2, TGFBI, TGFBR3, TGM2, THBS1, THBS2, TIE1, TIMP2, TJP1, TKT, TLN1, TMEM119, TMPO, TMSB4X, TNC, TNFRSF6B, TNXB, TPI1, TPM1, TPM2, TPM3, TRAP1, TUBA3E, TUBB, TUBB2A, TUBB2B, TUBB4B, TUBB6, TXN, TXNDC5, USO1, VAPA, VAPB, VCAN, VCL, VIM, VWF, WBP11, WDR1, YBX1, YWHAE, YWHAQ, YWHAZ

Column: 12864_2018_4675_MOESM3_ESM.xlsx-Table_5-Unnamed_3
Genes (401): ACAA1, ACADL, ACAT1, ACTA1, ACTB, ACTBL2, ACTC1, ACTG1, ACTG2, ACTN2, ACTN4, ACTR2, ACY1, ACYP1, ADA, ADAMTSL2, ADD1, ADD3, ADIPOQ, ADSS1, AHCY, AHNAK, AHNAK2, AK2, AKR1A1, AKR1B1, AKR1B10, ALB, ALDOB, ALDOC, ALG9, ANG, ANXA1, ANXA11, ANXA2, AP2M1, APLP2, APOA1, APOA4, APOB, APP, ARCN1, ARHGDIA, ARPC2, ARPC5, ASAH1, ASL, ASS1, ATIC, ATP5F1A, ATP5F1B, ATP6V1B2, B2M, B4GALT1, BASP1, BLMH, BUD23, C1R, C1S, C3, C4A, CA2, CALM1, CALM2, CALML3, CANX, CAPG, CAPZB, CAT, CAVIN2, CCL26, CCL3, CD320, CD44, CD99, CDH5, CFD, CFH, CHAD, CKAP4, CLIC2, CLIC4, CMPK1, CNDP2, CNN2, CNN3, COL12A1, COL18A1, COL1A1, COL1A2, COL2A1, COL3A1, COL4A1, COL4A2, COL4A3, COL5A1, COL5A2, COL6A1, COL6A2, COL6A3, COMP, CORO1C, CSRP1, CST3, CSTA, CTSA, CTSB, CTSC, CTSD, CTSH, CTSV, CTSZ, CTTN, CYCS, DAG1, DCN, DCTN2, DCUN1D5, DES, DPYSL2, DSTN, DYNC1LI2, DYNLL1, DYNLL2, ECM1, EEF1A1, EEF1A2, EEF1D, EEF2, EHD3, EIF2S1, EIF4H, EMILIN2, ENO1, ENO2, EPB41, EPB41L1, EPRS1, ERP29, EZR, F8, FABP3, FABP4, FABP5, FAM20C, FBN1, FCGBP, FGA, FGB, FGG, FGL2, FLNA, FLNB, FLNC, FOXD1, FSTL1, G3BP1, GAPDH, GDI2, GFUS, GGH, GLO1, GNS, GOT2, GPC1, GPC4, GPC6, GPD1L, GPI, GSN, GSTA1, GUSB, H1-0, H1-3, H2AC20, H2AJ, H2AX, H2AZ1, H2BC21, H3-3B, H3C13, H3C14, H4C1, H4C9, HBA1, HBE1, HBG1, HBM, HDGF, HMGB1, HNRNPA2B1, HNRNPAB, HNRNPH2, HNRNPH3, HNRNPM, HPGDS, HSP90AA1, HSP90AB1, HSP90B1, HSPA2, HSPA5, HSPA8, HSPB1, HSPG2, HTRA1, ICAM5, IDH1, IGFBP7, IL6ST, IQGAP1, KARS1, KRT19, KRT3, KRT7, KTN1, L1CAM, LAMA2, LAMA4, LAMB2, LAMC1, LASP1, LCN15, LCP1, LDHA, LDHB, LGALS1, LMNB1, LMNB2, LOC102724023, LOX, LOXL3, LPL, LRG1, LTA4H, LUM, LY86, MAP4, MAP7D1, MARCKS, MDH1, MDH2, MIF, MMP1, MMP2, MMP27, MMP9, MSMB, MSN, MTPN, MVP, MXRA7, MYH10, MYH11, MYH9, MYL12A, MYL12B, MYL9, MYLK, NACA, NAP1L1, NAP1L4, NDRG1, NDUFV3, NFASC, NIBAN2, NID1, NMRAL1, NPEPPS, NPM1, NRP1, NUCB2, NUCLEOLIN, OGN, PABPC1, PABPC1L, PAFAH1B2, PARVB, PDIA3, PDIA4, PDIA6, PDLIM1, PEPD, PGAM1, PGD, PGK1, PGLS, PGRMC1, PICALM, PIEZO1, PKM, PLIN1, PLIN3, PLOD1, PLOD2, PLS3, POFUT1, POSTN, PPCS, PPIA, PPIB, PPT1, PRDX6, PRELP, PSAP, PSCA, PSMA2, PSMA3, PTBP1, PTGDS, PTGR1, PXDN, PXN, QDPR, QSOX1, RAB2A, RAD23B, RBBP4, RBM3, RBP7, RDX, RPLP1, RPS10, RPS15, RPS27A, RPSA, RRBP1, S100A10, S100A11, S100A6, SEC22B, SERBP1, SERPINE2, SERPINF1, SERPINH1, SFPQ, SH3BGRL, SH3GLB2, SOD1, SOD3, SORBS1, SORBS2, SPARC, SPON1, SPON2, SPP1, SPTAN1, SPTBN1, SRGN, STRN, STX12, SUMO2, SUMO3, TAGLN, TAGLN2, TECTA, TF, TFRC, TGFB2, TGFBI, TGFBR3, TGM2, THBS1, THBS2, TIE1, TIMP2, TJP1, TKT, TLN1, TMEM119, TMPO, TMSB4X, TNC, TNFRSF6B, TNXB, TPI1, TPM1, TPM2, TPM3, TRAP1, TUBA3D, TUBB, TUBB2A, TUBB2B, TUBB3, TUBB4B, TXN, TXNDC5, USO1, VAPA, VAPB, VCAN, VCL, VCP, VIM, VWF, WBP11, WDR1, YBX1, YWHAE, YWHAQ, YWHAZ

Column: 12864_2018_4675_MOESM2_ESM.xlsx-Table_S4-Additional_file_2_Table_S4_Primers_used_for_the_qPCR_analyses
Caption: Response of adipokine expression to feed deprivation. a The effect of **2**  Table S4. The primers used for the qPCR analyses. Excel Worksheet xlsm 12 KB. (XLSX 11 kb)
Genes (14): ADIPOQ, ANGPT1, CFD, CXCL8, IFNG, IL6, LCAT, LEP, NAMPT, SERPINE2, SFTPA1, TNF, ZP1, ZP3
